Paper: PMC4598703
Gene lists read by software from the paper's tables and supplementary files (Rummagene). Names were converted to human gene symbols, whatever the organism studied; row order is not kept.

Column: animals-05-00381.nxml--Item
Genes (5): IL1B, IL6, NUCB2, SERPINB3, TNF
